Paper: PMC13562660
Source: Rummagene, which extracts columns of genes from supplementary tables. Genes are given as human symbols even where the study used another organism, and not in the table's order.

Column: mmc1.xlsx-Table_S1-gene
Genes (66): NOTCH1, RAD50, ARID1B, CREBBP, CDKN2A, PBRM1, NOTCH4, CTCF, SMARCB1, FANCA, EP300, ATRX, BARD1, FBXW7, RB1, MSH6, MYC, PALB2, KRAS, TBX3, EPCAM, CHEK1, NOTCH2, NF1, ARID1A, NSD1, ERBB3, CBFB, BRCA1, ZFHX3, ARID5B, KDM5A, SETD2, RAD51, RAD51B, RUNX1, NCOR1, CHEK2, BRIP1, SMARCA4, DNMT3A, NOTCH3, KMT2D, KDM5C, FOXA1, ATM, SPEN, BLM, FANCC, KMT2C, MRE11, PMS2, HRAS, BRCA2, EGFR, ERBB2, BAP1, MLH1, NBN, MAP2K1, BRAF, ARID2, KDM6A, KMT2A, MSH2, EZH2

Column: mmc1.xlsx-Table_S8-Gene
Genes (142): PALB2, ESR1, PIK3R3, ARAF, NUP93, NF1, BCOR, NOTCH4, BAP1, GPS2, ERBB3, KIT, BRIP1, H3C2, PTPRT, TERT, CREBBP, ERBB2, EP300, SUZ12, ERCC4, STK11, PIK3R1, DAXX, KMT2C, KDM5C, NCOR1, GATA3, CDKN2A, FOXP1, KRAS, SMARCB1, H1-2, FAT1, TP63, PIK3CA, DNMT3B, POLE, AXIN2, INPPL1, MAP2K4, EPCAM, TSC1, PBRM1, SF3B1, NF2, KMT2A, FBXW7, SETD2, TBX3, NFKBIA, KDM6A, JUN, NOTCH2, MLH1, TCF7L2, TP53, BCL2L11, MEN1, CTCF, RPS6KA4, FGFR4, LATS1, PPP6C, PTEN, APC, RHOA, BRAF, CUL3, SOX9, MUTYH, SMAD3, RAD51C, MSH6, ATRX, FOXA1, HNF1A, BARD1, TET2, PMS1, KEAP1, CHEK2, RB1, MGA, ZFHX3, PARP1, TGFBR2, JAK1, NOTCH3, TET1, BRCA2, CDKN1B, RASA1, FANCC, KLF4, CDH1, DICER1, RAD51B, SMAD4, TNFAIP3, AKT1, FUBP1, ERCC3, CIC, NOTCH1, RUNX1, ASXL2, SPEN, NBN, FGFR2, ZRSR2, CBL, ARID1B, SMAD2, AKT2, SMARCA4, EGFR, ARID5B, STAG2, MAP3K1, CBFB, DNMT3A, TSC2, RAC1, BRCA1, CDK12, MED12, B2M, PPM1D, ATM, GRIN2A, ARID1A, SOX17, PPP2R1A, RAF1, EPHA7, CDKN1A, MYOD1, PRKN, ARID2, ATR, NSD1

Column: mmc1.xlsx-Table_S9-Gene
Genes (60): AR, ROS1, MDM2, ERBB2, KDM5A, CCNE1, CCND3, EGFR, CDK4, PDGFRA, YAP1, KIT, IKBKE, CDK6, PPM1D, CARD11, KRAS, MYC, TOP1, IRS2, SRC, CDK8, RAF1, PIK3CA, AKT2, GATA3, MEF2B, AURKA, BCL2L1, PIK3CB, AKT3, MCL1, AGO2, PDCD1LG2, MDM4, PIK3R2, JAK2, FGFR4, NKX2-1, BRD4, TERT, AKT1, MYCL, KDR, CCND1, RUNX1, FGFR1, FGF3, FGFR2, MET, PAK1, CD274, FGF19, RICTOR, MAPK1, EZH2, FGF4, FOXA1, DDR2, YES1

Column: mmc1.xlsx-Table_S10-Gene
Genes (89): ARID5B, ERCC3, ZFHX3, ETV6, CDKN2B, NF1, CBL, TCF7L2, CYLD, EPHA3, CHEK1, MEN1, CTCF, MITF, PTPRD, TET1, ARID2, SMAD4, BIRC3, FOXP1, MAP2K4, ID3, RAD50, PTEN, SPRED1, CDH1, ZRSR2, SESN3, SESN1, FAT1, NKX3-1, GRIN2A, BARD1, RNF43, CIC, SUFU, PIK3R3, INPP4B, PRKN, DIS3, NCOR1, TNFAIP3, RAD51, TCF3, ARID1B, PBRM1, BMPR1A, LATS2, PHOX2B, FLCN, RYBP, INHA, FOXO1, SUZ12, NOTCH1, CUL3, KDM5C, ARID1A, CREBBP, PRDM1, BCL2L11, PARP1, APC, TGFBR2, B2M, STK11, ATM, SDHD, CDKN2A, AMER1, EPHA7, SHQ1, BRCA2, RAD51D, KMT2A, RASA1, DICER1, MYOD1, TP53, RB1, WT1, PMS2, MAP3K1, CBFB, PIK3R1, ASXL2, BRCA1, CDKN1B, BAP1

Column: mmc1.xlsx-Table_S11-Gene
Genes (110): TET1, ERBB2, CTCF, GATA3, RAC1, ZRSR2, AKT1, TBX3, CDKN1B, ERCC4, MAP2K4, ERBB3, RAD51B, KLF4, STAG2, SETD2, FAT1, ARID1A, PIK3CA, NOTCH4, SMARCB1, FOXA1, LATS1, ASXL2, GRIN2A, SMARCA4, ARID5B, CBL, MYOD1, CREBBP, RPS6KA4, RB1, MUTYH, TGFBR2, ARID2, RAD51C, NOTCH3, CBFB, PBRM1, SOX17, ARID1B, PTPRT, SPEN, TET2, SMAD4, STK11, ATRX, PALB2, PPP2R1A, PIK3R1, PIK3R3, GPS2, KMT2A, EGFR, CUL3, PARP1, POLE, RHOA, ESR1, TP63, NBN, TSC2, TP53, PPM1D, CHEK2, HNF1A, FOXP1, APC, PTEN, MEN1, SOX9, ATM, FGFR4, CDH1, MED12, BCOR, MSH6, NF1, INPPL1, DNMT3A, KRAS, NSD1, BRCA2, KDM5C, KMT2C, NCOR1, BRCA1, ATR, JAK1, NOTCH2, SMAD2, MGA, BCL2L11, SF3B1, TERT, FBXW7, NUP93, RAF1, BRAF, DNMT3B, RUNX1, SUZ12, EPHA7, MAP3K1, PRKN, H3C2, FGFR2, ZFHX3, KEAP1, JUN

Column: mmc1.xlsx-Table_S12-Gene
Genes (52): ERBB2, IRS2, NKX2-1, BCL2L1, KIT, MDM4, PIK3CB, IKBKE, DDR2, MCL1, CD274, CCNE1, GATA3, CCND1, MAPK1, TOP1, AR, RAF1, PPM1D, FGFR2, AKT2, EGFR, JAK2, MEF2B, PDCD1LG2, RICTOR, PIK3R2, CDK6, CCND3, RUNX1, PAK1, BRD4, TERT, AGO2, MYC, FOXA1, PDGFRA, FGFR4, FGFR1, AKT1, YES1, SRC, KRAS, CDK8, AKT3, MDM2, AURKA, FGF4, ROS1, FGF19, CDK4, FGF3

Column: mmc1.xlsx-Table_S13-Gene
Genes (56): DICER1, FAT1, CDKN2A, PARP1, PRDM1, ARID2, NKX3-1, ID3, PTPRD, CBL, INPP4B, SPRED1, BRCA2, PIK3R3, DIS3, RB1, PTEN, NF1, SUZ12, STK11, PRKN, TP53, PIK3R1, B2M, KDM5C, SESN1, SMAD4, GRIN2A, BARD1, ARID5B, SESN3, NCOR1, CUL3, CIC, INHA, CHEK1, RAD51D, RAD51, EPHA7, RNF43, CDKN2B, TCF7L2, FLCN, TCF3, CYLD, ARID1A, ASXL2, ZFHX3, ARID1B, ZRSR2, CDKN1B, SUFU, MEN1, WT1, BIRC3, MAP2K4

Column: mmc1.xlsx-Table_S18-HUGO_SYMBOL
Genes (35): MET, PIK3CA, TSC2, AKT1, TP53, CHEK1, KIT, BRCA1, BRIP1, NF1, FGFR2, CDK12, BARD1, MLH1, TSC1, CDKN2A, ATR, MDM2, KRAS, ATM, BRAF, PALB2, PTEN, CCNE1, ARID1A, NBN, CHEK2, RAD51B, ERBB2, POLE, RAD51C, BRCA2, RAD51D, ARAF, ESR1
